Paper: PMC8120713
Source: Rummagene, which extracts columns of genes from supplementary tables. Genes are given as human symbols even where the study used another organism, and not in the table's order.

Column: 12979_2021_232_MOESM2_ESM.xlsx-shared_orthologs-HGNCID; 12979_2021_232_MOESM2_ESM.xlsx-shared_orthologs-HumanSymbol
Caption: and identified in total 437 orthologs using DIOPT [34] based on human genes (Fig. **2**)  Additional file 2: Table S2. Shared immuno-ageing orthologs. The table gives details to the 437 human orthologs/genes in the partitions of the cross-species VennDiagram in Fig. 2. Human orthologs of immuno-ageing genes of all species were obtained using DIOPT (Option: Return only best match when there is more than one match per input gene or protein). The species and count of species sharing a human immuno-ageing ortholog are given in the column “Overlap” and “SpeciesCount”, respectively
Genes (432): AKT2, IRS1, EIF4E, TIMP1, S100B, CTSV, CHD7, NFKBIA, PRKACA, HSPD1, GNA11, PRKCA, ADCY8, FGFR1, IL2RG, CX3CL1, PRNP, EHMT2, MAPK3, FOXO3, PRKD3, TOP2A, PTEN, CUL1, DGAT1, FMO5, MAPK14, ADCY7, UCP2, SCAP, ATG7, MMP9, BAK1, AGO3, CCL11, CDX2, AKT1, ADCY1, MMP7, EGFR, AGPAT2, INHBE, BCL2A1, TRIB2, IRAK1, GNAQ, ADCY4, ACVR2B, TRIB1, TREX1, BRAF, NOTCH1, VEGFA, CCL2, IL10, NRAS, CTNNB1, CFH, APAF1, XRCC6, NPY4R, E2F1, PIN1, KYNU, ROMO1, PDGFRA, LRP1, JUND, STK11, MSTN, PLCG2, ZMPSTE24, MAPK8, CALR, MAPK1, RHOBTB1, KIR2DL4, CREB3, SNCA, GSN, PTK2, PPP1CA, SLC12A2, HSPA1B, DDIT3, PYGM, KRT16, JAK2, IL2, NBN, MAP2K6, CRYAB, SUMO1, AMFR, NOS3, TRIB3, APOD, GSTP1, INS, INHBC, KEAP1, CCNA2, PIK3R2, EIF4EBP2, FLT1, LITAF, MSH6, HSF1, BCL6, SIN3B, DUSP10, ZRANB1, PIK3R3, MAP2K1, CNR1, FAS, SALL2, NFE2L2, CASP2, COL1A1, LMNB2, SOD2, ETS1, CDK5, NOX4, CREB1, SQSTM1, HSPA1A, IFNB1, LPO, LEPR, RET, ACVR2A, GRN, RPS6KB1, HDAC2, PRKCD, AGO1, TGFB1, BECN1, EP300, SIGLEC8, PTPN1, PTGS2, TRDMT1, TGFBR1, FOXA2, PAMR1, STUB1, TSC1, APOE, CAMKK2, HIF1A, PSEN1, SREBF1, VCP, ADCY5, MARCHF5, HSD17B4, C1QA, CLEC1B, ITGB1, GPX1, PICALM, MSH2, TXN, MAN1A2, MAPK10, EPOR, HMGB1, SIN3A, HDAC1, NFKB1, TP53, ATP5F1B, B2M, STAT3, LRRK2, CLDN1, PTPRQ, VCAM1, PRMT6, CTSC, FOS, ADA, ZMIZ1, SRSF6, PDGFB, SERPINE1, ADIPOQ, CTC1, PPARGC1A, WNT1, HOXB7, ICAM1, EIF2B5, CAV1, NFKB2, CANX, KAT6A, SHC1, HMGB2, BMP2, PPARG, MYC, IL7, SERPING1, ADCY3, RB1, UCHL1, TGFBR2, PIK3CB, CAMK4, MYLIP, PLA2R1, ERCC1, TLR7, RELA, PGLYRP2, IGF1R, RELB, TP63, CREBBP, RPS6KB2, ENG, DCN, HYAL2, TNF, HAMP, PIK3CD, MAP3K5, BAX, MITF, TGM1, EEF2, PIK3R1, STAT5B, CLU, CNNM4, UBD, HSP90AA1, PRKDC, DLL3, AGO4, GNRH1, SRF, CD207, APPL1, TSC2, PLA2G3, HRAS, PRDX1, INSR, SDHC, PARP1, SKP1, ATF7, IGF1, IDE, CLDND1, NAMPT, CASP7, TLR9, TNFRSF1B, MAP3K3, ERCC2, HSPA8, HELLS, RHOBTB2, EDN1, SH3RF1, MPO, RTN4IP1, ADCY2, PGLYRP3, SOD1, SLC6A5, YWHAZ, ABL1, EPS8, JAK1, TLR3, NPY1R, AQP10, CDKN1C, TLR10, BLM, INPP5D, PPP3CA, PTPN11, IL6, CASP9, SERAC1, BMI1, HLA-G, CGAS, MED1, NR3C1, IGF2, RICTOR, MDM2, YBX1, TPP2, MLH1, PTK2B, MMP2, PCK1, ERCC6, DICER1, CITED2, TLR4, ATG5, GSK3B, PRDX5, PRKD1, NSUN5, APP, TCF3, NAGPA, POU1F1, TLR2, MAPK9, PGLYRP1, NPY5R, MAP2K7, NFE2L1, SOCS2, CDKN1A, EGR1, CDKN2A, CDKN2B, PDGFRB, FLNA, CDK6, DUSP8, LEP, ARG1, MAP2K4, JUN, PRKACG, MIF, PAWR, BRCA2, ADM, ATF4, WIF1, TRPV1, P2RY1, HSPA9, ULK1, MAP3K15, PDE4D, KRAS, GADD45G, CD68, CEBPB, LMNA, AKT3, IGFBP2, EEF1A1, CAT, PML, NTRK1, LIM2, CALCA, PAX5, DNAJA3, TLR5, CTNNA1, BCL2, ADCY9, IL15, TP53BP1, ITGB2, NR1H3, IKBKB, TFEB, SIRT1, STAT6, SCD5, SEMG2, SEMG1, MGAT1, HPGDS, CDC42, MME, ASS1, TP73, TIMP2, MAPT, GSK3A, CYLD, CIITA, ID2, PIK3CA, STAT5A, CEBPD, POLB, ERBB2, EDNRB, AGO2, EPHX1, PRKACB, BGLAP, SRSF4, TGFB3, GRB2, ATF2, CNNM2, CEBPA, PDPK1, CEBPE, CDK5R1, BMPR1A, IL7R, ASGR1, ATM, EIF4EBP1, MTOR, XRCC5, AGER, ARG2, PGLYRP4, A2M, ADCY6, PLAU, CYP27B1, TLR1, PRDX2, TLR6, EPO, IRS2

Column: 12979_2021_232_MOESM1_ESM.xlsx-Human_ImmAg-hgnc_id; 12979_2021_232_MOESM1_ESM.xlsx-Human_ImmAg-external_gene_name
Caption: [28], AgeFactDB [29] and three immunity databases (insect innate immunity database IIIDB [30], InnateDB [3**1**)  Additional file 1: Table S1. Immuno-ageing, longevity/ageing, and immunity genes. To define immuno-ageing genes (‘ImmAg’ sheets) we assembled all currently known immunity and longevity/ageing genes (‘Imm’ and ‘Ag’ sheets) from various databases and identified genes occurring in both traits (see ‘Summary’ tab). This was done for two invertebrates, C. elegans and D. melanogaster (‘Cele’ and ‘Dmel’ sheets), and two mammals, M. musculus and H. sapiens (‘Mouse’ and ‘Human’ sheets). Ageing genes were obtained from the GO term ‘aging’ (GO:0007568), the KEGG pathway annotation ‘Longevity regulating pathway’ (KEGG id: 04213), and two ageing databases GenAge and AgeFactDB. Immunity genes were compiled from the GO term ‘immune system process‘ (GO:0002376), multiple immune-related KEGG pathways (for D. melanogaster only available KEGG id: 04624; while for mammals we used: 04640, 04610, 04611, 04620, 04621, 04622, 04623, 04625, 04650, 04612, 04660, 04658, 04659, 04657, 04662, 04664, 04666, 04670, 04672, and 04062), and the three immunity databases insect innate immunity database IIIDB, InnateDB, and immunome knowledge base (IKB). Genes from GO and KEGG were obtained using the biomaRt package in R, while genes from databases were downloaded from the corresponding websites. We added additional annotations (such as IDs from multiple databases) using biomaRt, and the species-specific browsers WormBase for C. elegans, FlyBase for D. melanogaster, MGI for M. musculus, and HGNC for H. sapiens. For AgeFactDB, we excluded all genes for which the experimental evidence was annotated as ‘putative’ or ‘no’. Annotations were obtained in January 2019 for IIIDB and Immunome, and August 2020 for all others. Additional genes with clear effects on immunity and ageing, which we found reviewing the literature, were manually added for C. elegans and D. melanogaster (‘handcurated’ column; references below). The number of genes obtained from each database are given in the ‘Summary’ sheet. The column ‘Longevity’ in the gene lists indicates whether a gene is beneficial (pro) or detrimental (anti) for lifespan or had no effect (none) as defined by the GenAge database
Genes (305): CAMK4, PRKCA, TP73, CNR1, HLA-G, STAT3, PDGFRB, BLM, TNFRSF1B, PPP1CA, CDKN1A, PARP1, SRF, MAPK3, JAK2, EDN1, SOCS2, CEBPA, LRRK2, IL10, EPS8, STUB1, UCHL1, INPP5D, SUMO1, AKT2, GRB2, NFKBIA, GPX1, PSEN1, SHC1, HIF1A, ARG1, RICTOR, PTK2B, NR3C1, IDE, IFNB1, MLH1, XRCC5, RB1, HSPA1B, MAPK14, CDKN2A, APPL1, SERPINE1, ASS1, MTOR, HSPA1A, PDE4D, ADCY3, ERCC1, TREX1, ZMPSTE24, IL2, ICAM1, SERPING1, ERCC2, MSH6, FGFR1, CDC42, POU1F1, ADIPOQ, ADCY1, PICALM, MMP7, IGFBP2, APAF1, PRKCD, ERCC6, HDAC2, ATG5, PPARGC1A, HELLS, CTSV, MARCHF5, EP300, UCP2, SIRT1, CDKN1C, EDNRB, MSH2, POLB, YWHAZ, NAMPT, PTPN1, NBN, IL6, KIR2DL4, SOD2, SIN3A, LEP, TGFBR2, IGF2, BMI1, INSR, KAT6A, ROMO1, HSPA8, GRN, AGPAT2, BGLAP, EGFR, DGAT1, HRAS, PRKACB, AKT3, PIK3CA, CAT, CDKN2B, EEF2, TCF3, SREBF1, TSC1, MAP2K1, GSN, PRKACA, JUND, CREB1, PPP3CA, BCL6, MAP3K3, ATM, GSTP1, PIK3CB, MAP3K5, ADA, WNT1, APOE, ADCY6, CASP2, TXN, MAPK1, TRPV1, AGER, HSPA9, CCL11, KRAS, TPP2, MAPK9, PCK1, BCL2, ENG, GSK3B, E2F1, CASP7, CALR, BCL2A1, PRDX1, ADCY9, PML, ATF2, VCAM1, PRNP, IRS2, A2M, TNF, CANX, PLA2R1, EPO, CALCA, ARG2, CD68, ATF4, PDGFB, CDK6, EIF4E, HAMP, PAX5, PIK3R1, HSP90AA1, CEBPB, DCN, MAPK8, NTRK1, MYC, DNAJA3, CAMKK2, ADCY8, MPO, XRCC6, S100B, FOXO3, TIMP1, RPS6KB2, PIK3R3, MME, BAX, HMGB1, APP, HDAC1, RELA, TIMP2, NOX4, ADCY5, EHMT2, ABL1, MDM2, KRT16, SOD1, ADCY2, TP53BP1, PTEN, EPOR, PRMT6, ATG7, PAWR, IGF1, STAT5B, TP63, SQSTM1, TGFB3, C1QA, PLA2G3, PRKACG, TGFB1, FAS, PLCG2, BAK1, PDGFRA, CTC1, IGF1R, IL2RG, LRP1, CIITA, CLU, RPS6KB1, CX3CL1, LEPR, SNCA, APOD, HSPD1, MIF, MAPT, KYNU, TOP2A, FOS, INS, PLAU, STAT5A, EEF1A1, NFKB2, FLT1, PIK3R2, PTPN11, CTNNB1, GNRH1, HOXB7, NFKB1, ITGB2, EIF2B5, STK11, CREBBP, CLDN1, IL15, NFE2L1, VEGFA, ID2, RET, HMGB2, AKT1, IRAK1, AMFR, PRKDC, P2RY1, CASP9, ZMIZ1, CREB3, ULK1, PTK2, ADCY4, IL7, GSK3A, EGR1, PDPK1, ADCY7, CGAS, SCAP, PPARG, PIN1, NRAS, SLC12A2, IKBKB, DDIT3, IL7R, PTGS2, LITAF, DLL3, CCNA2, BRCA2, HYAL2, TP53, B2M, PIK3CD, HSF1, NPY5R, VCP, CTNNA1, MED1, BMPR1A, NFE2L2, CITED2, CTSC, JUN, ERBB2

Column: 12979_2021_232_MOESM1_ESM.xlsx-Human_ImmAg-ensembl_gene_id
Genes (297): TGFBR2, APPL1, E2F1, ATG7, CREB3, MYC, PAX5, CEBPA, C1QA, MAPK9, EEF2, NFE2L2, CDKN2A, GRN, CITED2, ABL1, BMI1, BGLAP, HSPA1A, FGFR1, ADCY1, STAT3, TP53, LEPR, BCL6, XRCC5, CTNNA1, PIK3R3, NR3C1, TNFRSF1B, MSH2, STAT5B, CLDN1, TIMP1, XRCC6, TGFB3, GSTP1, MME, HMGB2, RICTOR, ADCY2, PLAU, SCAP, APOD, SQSTM1, AKT2, TP53BP1, LITAF, NBN, KRT16, ASS1, CEBPB, CASP2, A2M, ATG5, UCP2, ADCY8, PRKCA, ATF2, HOXB7, TGFB1, HYAL2, MAPK14, ARG1, CALR, TREX1, ID2, PRDX1, ADCY6, EHMT2, TIMP2, CDC42, PRKACB, PIK3CB, KRAS, TXN, NFKB2, NRAS, PIN1, IL2, BCL2A1, IRAK1, ADCY9, ATF4, ADCY3, GSN, CAT, PTGS2, NFKB1, PIK3CD, ERBB2, STK11, LRP1, PRKACG, HSPD1, CCL11, BMPR1A, PML, CASP9, BCL2, IGFBP2, TOP2A, IL6, GRB2, PARP1, INS, IGF1, ROMO1, MLH1, IL2RG, KAT6A, HSP90AA1, ADCY5, ZMIZ1, MSH6, PRMT6, TP73, MMP7, SIN3A, CTSC, NTRK1, SUMO1, PPARGC1A, PTK2B, FOXO3, SLC12A2, SNCA, FOS, RPS6KB1, BAK1, RET, CTC1, EIF2B5, PRNP, ERCC1, PTEN, PAWR, PDGFRB, CX3CL1, VCAM1, MAPT, PTK2, INPP5D, IFNB1, STUB1, MAP3K5, PRKACA, IL10, CLU, CDKN1A, MDM2, DCN, PCK1, IKBKB, HMGB1, TPP2, CREBBP, ARG2, ADCY4, DDIT3, GSK3B, PRKDC, MTOR, IDE, PPP1CA, IL7R, PTPN1, HAMP, ATM, EP300, PTPN11, PIK3CA, PIK3R2, IGF2, ITGB2, TCF3, ZMPSTE24, PIK3R1, NPY5R, CDK6, CDKN1C, P2RY1, SRF, ERCC6, JUND, JUN, HDAC1, NFKBIA, S100B, MAP3K3, EGR1, SERPINE1, HDAC2, RELA, APP, PDGFRA, FLT1, RB1, ADIPOQ, VEGFA, BRCA2, PPARG, EEF1A1, HSPA1B, ICAM1, PICALM, PPP3CA, POU1F1, CALCA, BLM, AGPAT2, CAMK4, MAPK3, AKT1, PDE4D, ENG, MPO, TSC1, CANX, TRPV1, CIITA, EGFR, WNT1, PLA2R1, CCNA2, MED1, CTSV, POLB, CDKN2B, NAMPT, ULK1, GSK3A, SIRT1, YWHAZ, CGAS, CAMKK2, MAPK1, ERCC2, CREB1, CD68, HELLS, TP63, TNF, IRS2, NOX4, UCHL1, VCP, EIF4E, CASP7, RPS6KB2, KYNU, CNR1, INSR, MARCHF5, LEP, HSF1, MAP2K1, CTNNB1, DLL3, SERPING1, IGF1R, PLCG2, APAF1, LRRK2, HSPA8, PDPK1, HSPA9, IL15, PDGFB, MAPK8, EPOR, BAX, SHC1, SOD1, FAS, IL7, PLA2G3, EPO, APOE, DNAJA3, STAT5A, EDN1, NFE2L1, EPS8, DGAT1, EDNRB, SREBF1, GPX1, HIF1A, PRKCD, JAK2, ADA, PSEN1, ADCY7, GNRH1, SOCS2, AMFR

Column: 12979_2021_232_MOESM1_ESM.xlsx-Human_Ag-hgnc_id
Genes (607): ADIPOR2, SIN3A, MME, NRAS, CLN8, AGER, TSC1, CASP2, LEPR, TBP, NCOR1, WRN, GNRH1, CACYBP, ATG101, PRNP, NOX4, BBC3, RET, HMGB2, ATG13, PIK3CD, LITAF, KRT14, TP63, GNAO1, A2M, SMC6, GHR, UCP3, FOXO1, ERCC4, KRTAP4-7, ATF6B, MAP3K3, AGTR1, EP300, BCL6, PRKCD, ADIPOR1, PTPN1, COMP, GSTA4, INS, ADRA1A, PRKAA1, COL4A2, ERCC8, IRS4, LMNB1, CASP9, MNT, CARM1, PRDM2, CAT, ALOX12, GSK3B, FBXO4, PROP1, TCF3, WNT1, PRKCA, PRELP, TIMP1, SLC30A10, ATP8A2, HDAC2, SHC1, ADCY7, MMP7, IFNB1, MT-CO1, NGFR, PLAU, MDM2, OPA1, RAD52, PLA2G3, APOC3, RB1, ING2, PPP1R9A, AKT3, LMNA, LIMS1, TRAP1, HIF1A, E2F1, SERPINF1, PENK, HMGA2, TTPA, RFC4, CRYAB, PYCR1, ROMO1, TXN, PIK3R3, AGPAT2, TREX1, ASS1, PPP3CA, EGF, CTSV, CDK1, POLD1, CDKN1A, MAPK9, ATF2, CTF1, PCNA, HMGB1, GSN, TERT, IGF1R, KYNU, FGF23, MXD1, ADCY2, KL, EFEMP1, SUMO1, PLK2, JUND, ILK, HOXB7, JUN, TOP3B, FOXG1, TNFRSF1B, CNR1, SESN3, TFCP2L1, TP53BP1, GH1, TOP1, IGFBP3, PTK2B, LRRK2, TP73, ECRG4, HIC1, ZKSCAN3, MT-ATP6, CREB3L1, SLC12A2, BMI1, CACNA1A, NAMPT, LONP1, KAT6A, INPP5D, APP, CYP1A1, SESN1, RECQL4, IGF2, GSTP1, POLB, PML, SERPINE1, GSS, P2RY1, NTRK1, FOXO3, EPOR, NBN, XRCC5, HESX1, JAK2, CEBPB, APPL1, TGFB1, RPS6KB1, S100B, CANX, CDKN2B, CETP, EEF1E1, ATF4, FLT1, PAPPA, NQO1, FOXO4, DDIT3, HSPA1A, DCN, KCNA3, KCNE2, IGF1, GHRH, GSR, EIF5A2, CCN2, AMFR, MORC3, MED1, ADCY4, C1QA, DAG1, HOXC4, AKT2, IL2RG, PLA2R1, GSK3A, GTF2H2, YPEL3, SP1, BRCA2, KRTAP4-9, INSR, PLCG2, GCLM, SRF, HELT, EMD, HBP1, TSC2, DMD, PRMT6, SCAP, ATM, POLG, AR, PRDX1, VCP, PMCH, KRT16, NSMCE2, GLRX2, LEP, EEF1A1, SLC6A3, NFKBIA, ITGB2, PRKAB2, BDNF, KRTAP4-8, ARHGAP1, PDE4D, PEX5, SREBF1, BUB1B, HSPA9, BUB3, HTR2A, EIF2S1, PRKAG1, ERO1A, PCMT1, MAPK14, CREBBP, ABAT, SLC32A1, FOXM1, MAP3K5, IGFBP2, SST, LOXL2, HDAC1, BLM, FEN1, SERP1, BCL2, SERPING1, RICTOR, MAPK1, STAT5B, NCOR2, TWIST1, IRS2, STAT5A, CAMK4, RAD51, ADCY1, CCL11, IKBKB, CREB3L4, APTX, APOE, MYC, MARCHF5, BMPR1A, KCNMB1, NUAK1, TGFB3, SMC5, CLOCK, PRKAG2, ZNF354A, SPRTN, TACR3, TOP2A, LRP2, HRAS, NUP62, CTNNA1, OGG1, TERF1, HTRA2, GJB2, UCP1, KRAS, DKK1, ADCY6, APEX1, IL15, SESN2, ENG, CD68, KMO, ARG2, STAT3, MAX, RPTOR, SSTR3, GPX1, PTK2, CTSC, EEF2, PRKAA2, SUN1, EGFR, LRP1, CGAS, DNAJA3, PTPN11, MAPK8, NFE2L2, RELA, UCP2, MT-ND4, ATG5, SQSTM1, NR5A1, PTEN, PDGFRA, AIFM1, XRCC6, HSPD1, CALR, CISD2, RGN, SEC63, SOD1, TAF1, ERCC1, DNMT3A, HYAL2, SLC13A1, NPM1, ENDOG, CREB3, PTH1R, PIK3CB, ZMPSTE24, BMAL1, CASP7, PCK1, GJB6, DNMBP, NUDT1, FAS, SIRT6, SRR, FGFR1, SOCS2, PDGFRB, MLH1, ALDH3A1, GPX4, MIF, ULK3, TOPORS, TSPO, MSH6, PITX3, IRAK1, EDN1, NRG1, NEK4, CAMKK2, SOD2, ELN, AGT, TERF2, EIF2B5, PIK3R2, ADM, EGR1, BCL2L12, PDCD4, FBXO5, ADIPOQ, GCLC, PPARA, GRM5, RAD54L, HTT, SIRT1, ZNF277, CCNA2, SNCA, EPS8, NDUFS6, MT1E, HLA-G, ERCC6, IGFBP5, DLD, BRCA1, APAF1, PDPK1, FGF21, MAPK3, CDKN1C, CREB5, ERCC2, TPP2, ABL1, VCAM1, POU1F1, TGFBR2, CBX7, TNF, MBD2, UBB, PPARG, PDX1, CDKN2A, GRB2, PAWR, EDNRB, PIK3R1, IRS1, DGAT1, ENO3, KRT83, AURKB, NPY5R, MAPT, HSP90AA1, NPY2R, BAK1, MSH2, BSCL2, TYMS, CNP, EPO, EIF4E1B, KRT33B, ZMIZ1, HSPA1B, RWDD1, VASH1, RB1CC1, TFDP1, POLA1, PIK3CA, AKT1S1, PIN1, ATP2B1, IL2, TBX3, CX3CL1, IDE, PRKACA, RBL1, UBE2I, HMGA1, STK11, ERBB2, NAPEPLD, TPRA1, CTNNB1, MXI1, PRKAG3, NFKB2, NEK6, IL7, VEGFA, MAPKAPK5, RHEB, CSNK1E, PRKACB, ATR, SDHC, RPA1, FZR1, MAGEA2B, GHRHR, MBD3, YBX1, IL6, PON1, NFKB1, HSPA8, TRPC6, CHEK2, MAP2K1, ID2, KIR2DL4, IL7R, COQ7, HDAC3, EIF4E2, EIF4EBP1, PAX5, TOP2B, AMH, PSEN1, CREB3L3, PRKAB1, EIF4E, TP53, FADS1, CDK6, TRPV1, ESR1, EHMT1, ARG1, HMGCR, CHEK1, PDGFB, CITED2, TFAP2A, BAX, MTOR, CREB1, PPARGC1A, PAX2, SIRT3, SLC1A2, DDC, ADCY9, IL10, ATG7, NR3C1, RPN2, WNT16, BCL2A1, CTC1, HELLS, KRTAP4-3, ADCY5, SIRT7, CDK7, ERCC3, PRKACG, BGLAP, MAGEA2, GDF11, RPS6KB2, HSF1, MSRA, H2AX, CLU, MPO, PARP1, CALCA, GRN, CLDN1, PPP1R9B, RSL1D1, XPA, CREB3L2, UCHL1, ADA, TIMP2, PPP1CA, EHMT2, TH, DBN1, FOS, PRKDC, ADCY8, PNPT1, CIITA, ELAVL4, ERCC5, STUB1, NOG, APOD, KRTAP4-5, AKT1, NGF, B2M, ICAM1, PTGS2, CDC42, SNCG, ARK2C, ADCY3, YWHAZ, HAMP, RAD54B, KRT25, PPM1D, PICALM, ULK1, NFE2L1, ATP5PO, CEBPA, DLL3, IGFBP1, RAE1, TBX2

Column: 12979_2021_232_MOESM1_ESM.xlsx-Human_Ag-external_gene_name
Genes (606): STAT5A, TP63, RFC4, NRAS, ERCC3, EIF4EBP1, HTR2A, ADCY7, RSL1D1, YBX1, NOG, SESN3, CYP1A1, AMH, PRKAB1, HSPA8, COL4A2, GHRHR, ICAM1, PICALM, PTGS2, NFKB1, PIK3R3, FGF23, CREB3L4, FOXO1, ABL1, C1QA, ULK3, KL, GH1, NSMCE2, SOD1, RPS6KB1, ENG, MNT, SHC1, LEPR, LRRK2, PDPK1, ZNF277, KRT14, ARG1, GSK3B, HMGA2, APTX, CTSC, PRKDC, PPP1R9A, PDX1, TBP, HOXB7, RHEB, ERCC2, TERF2, EDNRB, ADA, PTK2B, PNPT1, TCF3, GLRX2, TBX3, AGER, TNF, HIC1, LRP2, CDK1, SCAP, PTPN1, TNFRSF1B, CACYBP, CLN8, MAP3K5, PRKAG3, CDKN2A, BDNF, ZKSCAN3, HBP1, CASP9, PARP1, RPN2, EGFR, ELAVL4, EEF1E1, IL7, DBN1, KRAS, CISD2, GPX4, RAD54B, GSR, HSF1, GNAO1, MARCHF5, RICTOR, NFKB2, JAK2, PPARA, HLA-G, ADCY8, HMGCR, FZR1, LIMS1, PPP1CA, A2M, TERF1, ABAT, ADCY2, SESN1, TSC2, ADCY3, DMD, FADS1, YWHAZ, GNRH1, RGN, IRS1, FEN1, AKT1S1, GJB2, UCP1, CTSV, SIN3A, COMP, DDC, EIF4E2, IGF1, SLC13A1, RB1, BMPR1A, FGFR1, HIF1A, NDUFS6, BRCA2, NFE2L2, AMFR, NPY5R, POU1F1, CRYAB, PPM1D, ALOX12, ADCY1, BAX, APAF1, IRS2, ADRA1A, HELLS, ATP5PO, ARG2, EGR1, TWIST1, MAP2K1, ARHGAP1, RPA1, HTRA2, GHRH, NBN, LEP, CHEK2, FOXG1, PTEN, PRKACG, ADCY4, IGFBP2, CAMK4, PIK3CD, CDKN1A, E2F1, EIF2B5, CREB5, CSNK1E, PAX5, KCNE2, IL6, ERO1A, PRNP, TPRA1, ATP8A2, PYCR1, PRDX1, HDAC2, SQSTM1, BBC3, CNP, ATG101, RECQL4, MAPK3, PAPPA, EMD, SOD2, CTNNB1, CIITA, GRM5, STAT5B, SIRT7, ING2, BMAL1, KCNMB1, EEF2, KIR2DL4, ATP2B1, HYAL2, HSPA1A, HOXC4, CTC1, CREBBP, HSP90AA1, PPP3CA, DDIT3, DNMBP, PPARG, SERPING1, LMNA, PDGFB, IGFBP1, NEK4, NRG1, PLAU, NCOR1, EEF1A1, FAS, GRB2, TP53, TOP2B, NPY2R, SIRT6, MT-ND4, MMP7, KRTAP4-3, NUP62, GJB6, CREB3L3, CCNA2, DNAJA3, NUAK1, ATG5, PIK3R1, MYC, CLDN1, ATF2, KRTAP4-8, IGFBP3, LITAF, EPOR, PPARGC1A, IL7R, PRKAG2, KRT83, KRT33B, ILK, ARK2C, AURKB, PRKCD, RAE1, TH, KRTAP4-7, UCHL1, MAX, PSEN1, MME, EDN1, TOP1, UBB, MT-CO1, GCLM, BCL6, ADIPOR1, NR5A1, NEK6, P2RY1, AGTR1, CCL11, ATR, IKBKB, NFE2L1, ERCC8, MBD2, BMI1, PITX3, ERCC5, IGF2, XRCC5, TAF1, CGAS, CASP2, CAMKK2, RPS6KB2, BCL2L12, TP53BP1, IL2, VASH1, TPP2, CHEK1, NR3C1, SMC5, PEX5, MAPK8, MAP3K3, BAK1, PLK2, CREB1, CNR1, TXN, BLM, KCNA3, TIMP2, EFEMP1, EGF, HSPD1, POLD1, CAT, SNCG, GHR, BCL2, PDGFRA, IL2RG, SUMO1, NCOR2, CBX7, TACR3, RET, HMGB2, SP1, CASP7, IL15, GSN, EHMT1, SIRT1, PRMT6, KAT6A, PRKAA1, SLC32A1, INPP5D, DKK1, GSS, LONP1, CLOCK, ID2, KRTAP4-9, MSH6, MAGEA2, UCP2, MORC3, SREBF1, SERPINF1, ATG7, SLC30A10, ATF4, TFCP2L1, STK11, HSPA1B, NUDT1, EPS8, NFKBIA, PON1, AGT, ERCC6, RB1CC1, WRN, ULK1, XPA, CACNA1A, TOP3B, ESR1, SDHC, MAGEA2B, FOXO3, APEX1, PDE4D, TOP2A, GPX1, PCNA, TSC1, MBD3, RAD52, TIMP1, EPO, DGAT1, SSTR3, SLC6A3, PTPN11, ADIPOR2, DNMT3A, DLL3, SPRTN, PMCH, WNT16, MDM2, RBL1, EHMT2, BCL2A1, PLCG2, VCP, PDGFRB, CEBPB, PRKAB2, XRCC6, PLA2R1, MXI1, VEGFA, EIF4E1B, FOS, HELT, LRP1, MAPK14, HDAC1, PML, PIK3R2, B2M, MAPK1, HESX1, CREB3, KRT25, FBXO4, ATG13, OPA1, ALDH3A1, IRS4, MTOR, AKT3, ENDOG, WNT1, EP300, CTNNA1, DLD, TP73, NAPEPLD, CALR, CETP, MPO, PIK3CB, LMNB1, CDK7, LOXL2, ADM, AKT2, PTK2, TRAP1, SESN2, MED1, BGLAP, GSTP1, PPP1R9B, DCN, FOXO4, PRELP, IRAK1, SLC1A2, NGFR, BSCL2, ZMIZ1, GSTA4, AKT1, INSR, EIF5A2, PRKCA, TYMS, ADCY9, MAPK9, TRPC6, FBXO5, AR, FGF21, SRF, KMO, PCK1, APOE, ATM, IGF1R, BUB1B, INS, JUND, CDK6, SRR, ATF6B, POLG, ERCC4, PTH1R, HTT, ITGB2, STAT3, MAPT, ROMO1, PIK3CA, PCMT1, PRDM2, ENO3, TGFB1, GRN, SERPINE1, CTF1, PRKACB, S100B, EIF2S1, MT1E, IFNB1, CDKN1C, MIF, CDKN2B, CLU, OGG1, TSPO, CREB3L1, MLH1, CANX, GTF2H2, BUB3, STUB1, HDAC3, HMGB1, PLA2G3, ASS1, POLA1, NOX4, CALCA, ELN, IDE, ADCY5, APOD, MAPKAPK5, CCN2, HRAS, SEC63, ZNF354A, TGFB3, RAD51, UCP3, TFDP1, CEBPA, HMGA1, TTPA, NPM1, APPL1, CDC42, HSPA9, KRTAP4-5, BRCA1, AIFM1, SMC6, PRKACA, MSH2, SOCS2, KRT16, PIN1, TOPORS, FOXM1, CX3CL1, CREB3L2, PROP1, ERBB2, FLT1, RELA, PRKAA2, SERP1, SLC12A2, KYNU, YPEL3, NTRK1, IGFBP5, PAX2, POLB, TREX1, EIF4E, TGFBR2, MSRA, COQ7, SIRT3, PENK, ECRG4, SST, TRPV1, AGPAT2, SUN1, RAD54L, PAWR, ZMPSTE24, TFAP2A, RWDD1, DAG1, CITED2, GSK3A, RPTOR, NQO1, ERCC1, GCLC, SNCA, VCAM1, APOC3, ADIPOQ, MXD1, HAMP, TERT, NGF, JUN, CD68, APP, NAMPT, UBE2I, GDF11, PDCD4, MT-ATP6, TBX2, PRKAG1, ADCY6, CARM1, IL10

Column: 12979_2021_232_MOESM1_ESM.xlsx-Human_Ag-ensembl_gene_id
Genes (595): STAT3, JUN, KRAS, NOX4, AMH, KCNE2, BUB1B, HSPA8, SESN2, ARG2, TBX3, PTGS2, IGF2, NPY2R, COL4A2, SLC1A2, ERBB2, APOC3, ILK, CREB3L2, UCP3, PRKAG3, ENDOG, PDPK1, TWIST1, PAPPA, RECQL4, PSEN1, APEX1, LIMS1, LRP1, SLC6A3, HSF1, ATP8A2, EPO, DAG1, IL7, SHC1, HIF1A, TERT, TERF2, SDHC, FGFR1, PRKAA2, PIK3CA, GCLM, BAX, CACNA1A, TFAP2A, ADCY3, EHMT1, RPS6KB1, SMC5, CASP2, PRNP, CAT, CREB3L1, PDGFRB, TPRA1, SIRT7, DDC, MAGEA2B, HOXC4, PRKAA1, SERPINE1, BMAL1, FOXG1, ICAM1, ERO1A, MAPK9, CARM1, KRT16, SOD1, WNT16, GPX1, NFE2L2, PPARGC1A, EPOR, TOP2B, PTPN11, EIF2S1, NUP62, CNP, GSK3A, PYCR1, RSL1D1, YPEL3, CITED2, STAT5A, SLC13A1, POLB, APPL1, FZR1, PIK3R3, CDK1, ADCY8, FLT1, CANX, MAX, ERCC8, DCN, ATF4, CIITA, PRKDC, FOS, HTR2A, PRKACG, HMGB2, CISD2, PRKCA, CEBPB, MAP2K1, ZKSCAN3, DGAT1, SIRT3, CGAS, TP53, HMGB1, MDM2, RAD54B, STUB1, BCL2, PNPT1, PPM1D, ERCC6, EIF2B5, DDIT3, MORC3, PRKAG2, PDCD4, BDNF, PCMT1, GRM5, MAPK3, RGN, MLH1, ELN, SIRT6, KRT25, SESN3, SOCS2, CTNNA1, PPP1R9A, MXI1, ERCC4, ATG7, ARG1, NDUFS6, CCL11, IGFBP2, NBN, ARK2C, FAS, GTF2H2, C1QA, IRS4, RBL1, ADCY4, EMD, ZMPSTE24, GH1, AGTR1, CREB3L4, CDKN1C, RAD51, FGF23, SLC12A2, INSR, ING2, HAMP, NEK6, SERPING1, FOXO4, IGF1R, HDAC3, TP73, PAX5, EIF4E1B, GCLC, ADA, PROP1, PIK3R1, PON1, FADS1, VCP, KAT6A, INS, VCAM1, VASH1, BBC3, ATF6B, KCNA3, EEF1A1, TRPV1, CTSC, HDAC2, ASS1, KCNMB1, GPX4, TOP2A, NFE2L1, HTT, EGFR, BSCL2, TGFB3, CHEK2, SQSTM1, ERCC1, PML, UCP2, AURKB, SNCA, SNCG, HBP1, ABL1, RAD54L, RPA1, ITGB2, CDKN1A, CCN2, TRPC6, PRKCD, SUMO1, EDN1, EIF4E2, GRN, UCHL1, IGF1, PARP1, ATR, ULK3, ENO3, BRCA1, A2M, NGF, PRKACB, COQ7, SST, CLN8, RHEB, ENG, APOE, NUAK1, UBE2I, CREB3, NCOR2, KRTAP4-9, BCL6, TACR3, CBX7, MAPK8, NQO1, ERCC2, RPS6KB2, CALCA, SERPINF1, ATP2B1, PRDX1, PLCG2, LRP2, HMGCR, KRTAP4-8, AKT2, PPP3CA, PRKAG1, CALR, TCF3, PTPN1, PPARA, SMC6, MAGEA2, NCOR1, HTRA2, GJB6, MED1, ECRG4, ERCC3, CREB1, MAPT, MYC, AKT1, HDAC1, MNT, NPY5R, HYAL2, TSC1, TOP1, CEBPA, CTF1, SIRT1, TNF, ELAVL4, TOP3B, TSC2, CDC42, TP53BP1, BAK1, CDK6, IGFBP3, S100B, RFC4, NRAS, NR5A1, BRCA2, P2RY1, TXN, MTOR, IFNB1, DBN1, ARHGAP1, HSPA1A, DLL3, PPP1R9B, CETP, LOXL2, DKK1, LRRK2, CTC1, GHR, PENK, TTPA, INPP5D, NSMCE2, POLA1, PDX1, ID2, HSP90AA1, BMI1, UCP1, PRKAB2, GNRH1, ZMIZ1, ADCY6, ATF2, MPO, ATM, FBXO5, KRTAP4-7, SSTR3, PAWR, NEK4, IRAK1, HIC1, AGPAT2, GHRH, XRCC6, PICALM, EHMT2, HELT, AIFM1, TGFBR2, EPS8, TH, CRYAB, DLD, CNR1, POLD1, JAK2, PMCH, JUND, STK11, IL7R, GLRX2, CACYBP, TPP2, ULK1, PDGFB, AR, HESX1, MXD1, KRTAP4-5, CDKN2A, DNMBP, ADIPOR2, FGF21, ATG5, MT1E, PCK1, TFCP2L1, NAPEPLD, MBD3, PITX3, FBXO4, IL6, ERCC5, LMNA, TIMP1, UBB, MAP3K3, DNAJA3, CTNNB1, ESR1, EIF5A2, BUB3, IL15, EIF4E, RICTOR, SREBF1, IKBKB, AKT1S1, TBP, ADCY2, ATG13, SUN1, FOXO3, MBD2, H2AX, NAMPT, EDNRB, GJB2, GNAO1, BLM, SLC30A10, SLC32A1, PTEN, ADIPOR1, BMPR1A, LEPR, POU1F1, HELLS, SEC63, OPA1, APOD, RWDD1, CREB5, TGFB1, ADCY1, PIK3CB, HSPD1, MAPK1, ALDH3A1, GSR, NR3C1, GSN, TNFRSF1B, HMGA1, ADM, BCL2L12, PTH1R, SRR, TRAP1, PAX2, MARCHF5, IL10, SCAP, ADIPOQ, ATP5PO, EGF, KMO, ALOX12, GSTA4, NFKB2, CHEK1, CASP9, RAE1, WRN, AMFR, TREX1, MAPK14, CSNK1E, PRKACA, TFDP1, MAP3K5, TOPORS, PTK2B, GSS, HSPA9, EGR1, CX3CL1, SPRTN, ABAT, TERF1, EFEMP1, TIMP2, EP300, PIK3CD, BCL2A1, TAF1, VEGFA, KYNU, CAMK4, FOXO1, RPN2, GRB2, CDKN2B, RPTOR, PDE4D, RELA, KRT14, ATG101, NRG1, IRS2, SP1, PLA2G3, KRTAP4-3, GHRHR, RET, DMD, TYMS, PIK3R2, ADCY9, LONP1, TP63, NPM1, IRS1, APP, E2F1, HOXB7, HMGA2, SESN1, APTX, GDF11, RB1, PPARG, CAMKK2, NTRK1, PPP1CA, DNMT3A, NOG, PLAU, CLU, ADCY7, ADCY5, RB1CC1, COMP, CASP7, MSRA, RAD52, IGFBP5, CD68, IDE, MAPKAPK5, IGFBP1, XRCC5, LITAF, PCNA, PLK2, LMNB1, EEF2, MSH6, MSH2, MME, IL2RG, LEP, FOXM1, KRT83, MMP7, PTK2, POLG, TSPO, GSTP1, ZNF354A, YWHAZ, APAF1, SERP1, SRF, PRMT6, ADRA1A, CYP1A1, OGG1, CTSV, CLOCK, PRDM2, IL2, GSK3B, EEF1E1, PDGFRA, WNT1, AGT, FEN1, PIN1, HSPA1B, STAT5B, PRKAB1, CREBBP, NFKB1, NUDT1, BGLAP, PLA2R1, KL, EIF4EBP1, ROMO1, CREB3L3, YBX1, PRELP, NGFR, ZNF277, CDK7, NFKBIA, TBX2, SIN3A, CLDN1, CCNA2, XPA, PEX5
